Paper: PMC5460472
Gene lists read by software from the paper's tables and supplementary files (Rummagene). Names were converted to human gene symbols, whatever the organism studied; row order is not kept.

Column: 12864_2017_3813_MOESM5_ESM.xlsx-Postively_correlated_to_CHRNA4-Gene_Symbol
Caption: genes co-expressed with CHRNA4 in 119 normal human liver samples (GTEx V6). We found 70**5**  List of genes significantly correlated with CHRNA4 in human liver. (XLSX 123 kb)
Genes (517): CYP3A4, SOAT2, HSD17B3, CPEB2, MBLAC2, LRRC75B, HGSNAT, BPHL, GLCCI1, SIRT3, NFATC2, RUNDC3B, SULT1A2, TENM1, NREP, PBLD, SLC22A3, PMEL, SRD5A2, SLC39A5, CACNB2, TMEM175, ZMAT1, PCP2, KLKB1, GTF2IRD2, HELZ, SLC27A5, MPLKIP, ELAC1, CEP43, GCK, ABCD4, SMO, FOLH1, SNTA1, SKAP1, ACOX1, NECAB2, ALDH7A1, FAXDC2, ATP6V0E2, SRSF7, ANKMY1, ATXN7L1, ELMO1, RTTN, IL27, TSLP, VXN, FGD4, CYP4X1, FAHD2A, ZNF596, PCYT2, IVD, SUGCT, IYD, ARID4A, ANXA10, CAMK2B, PRPF3, PATZ1, FXYD1, AKR1D1, PDIK1L, CTSF, ROGDI, ARMH1, MAT1A, AKR1A1, SLC6A13, PJVK, CFAP410, SARDH, LCAT, TSPAN33, LECT2, CDO1, CDK3, TCEA2, SNRNP25, GCGR, GRB14, NR1I3, LAG3, RAC3, DGLUCY, ZG16, ADCY1, CBS, AGBL2, MLXIPL, RAB37, AADAT, DAB1, CSAD, MYL5, TMEM150C, ZBTB48, PFKFB1, CLK4, VPS37D, TMEM131L, SLC19A3, ABCA9, ECH1, GBA3, GSDMB, TMPRSS6, ADH1A, SIRT5, NIT2, PRSS50, CCNB1IP1, BBOX1, GTF2H4, F7, SH3PXD2A, SLC22A1, RIDA, ADH1C, CYP3A5, MPST, EPHX2, SH3RF2, LMO7, ZFTRAF1, SRSF5, HMGB1, CYP1A2, ZNF76, CHST13, TCP10L, SNRNP70, DIPK1B, ZNF385B, CNTLN, TMEM25, ASPSCR1, HSD17B14, ATF7IP2, PGAP2, GSTA2, CYP39A1, CRY2, SMIM19, COQ10A, ING5, CYP2C9, ACY3, USP30, ELFN1, WDR27, PNPLA7, ZCWPW1, CYP2D6, TCEA3, AKR7L, ORMDL3, PARP3, ZC3H12C, DNAH1, NET1, FGFR4, HAAO, NHLRC3, DHX58, PROC, PROZ, BDH1, ASPA, TMEM178A, LPXN, HMGN3, AMY2B, PCSK4, HMGCL, AUTS2, GSAP, ARHGEF9, NFIA, ZNF839, STX1B, MOGAT1, NR2C1, ZNF30, FMO3, DHRS1, PNISR, EXPH5, CIART, ZNF638, NDRG2, DMGDH, PGAP3, OGDHL, GRTP1, HMGCS2, KLHL20, APOM, CPSF7, MRPL55, CYP2C8, OXER1, KAT2A, ENPP1, SLC2A2, PTMS, DHRS12, TTR, HPN, ZNF84, DPYS, GHR, ACADS, PER3, MFSD8, ACAD10, MBTD1, D2HGDH, DCUN1D4, POPDC2, ZNRF1, SFXN5, DNAJC19, SORD, NHERF2, ARHGAP32, KLF12, COBLL1, IFT46, ESPN, GLYCTK, BMP1, XDH, N4BP2L1, ERMARD, MPDZ, HGFAC, ZFP1, CCDC150, TADA2A, KIF12, TUT7, NSUN6, PLEKHA6, SLCO1B3, DAO, ACADSB, ESR1, RFNG, TP53I13, PHLPP1, NSMCE4A, GSTM2, THBS3, PAH, RDH16, FAM149A, QPRT, PEX11G, ABCA8, AGXT, DZIP3, HOGA1, APOC3, BHMT2, ENHO, CCDC159, ZKSCAN1, SCG5, ONECUT2, CD247, B3GAT1, TADA1, HLF, PLA2G6, ASB9, PMS2, STIMATE, IL17RE, LCN12, EDN1, CNST, NR1H3, FMO4, IZUMO4, DHTKD1, GAS2, IMPA1, GLYATL1, SHD, ZBTB46, KLHDC9, ZNF212, ANKHD1, MICU3, TTC36, CYP4F3, TPPP2, SCN9A, TMEM143, ARL6IP1, DBP, CAPN5, TRO, ECHS1, FETUB, SYNE4, MAST2, HSD17B8, MICU1, HSD17B13, CHRNA4, POGZ, CLDN14, CYP4F2, ACADL, EXOC3L4, GATM, PNN, GCAT, PRODH2, FTCD, XPNPEP3, SLC47A1, BMERB1, ZNF362, CDK13, SPDYC, GCHFR, FRAT1, PRMT7, METTL25B, ANKRD46, SMIM1, ALDH2, ARMC5, BCKDHB, RWDD3, TMEM82, NTHL1, GSTZ1, L3MBTL4, IL6R, CFAP70, MAP1LC3A, SEC31B, KATNAL2, ADH6, MMAB, ST3GAL3, NBPF10, REV1, SCML1, ZMYND12, ADCY10, SLC2A4RG, WDR59, GNLY, LRTOMT, ADHFE1, IDNK, ECM2, NOXA1, NAPRT, UPB1, MREG, TNRC6A, CAPS, SPSB3, F12, SFXN2, PPP1R1A, GTF2IRD2B, ITGAL, NUP210, ABHD18, SLC17A4, DYNLT5, CIMIP2A, SLC6A16, EBPL, PLPPR1, CYP27A1, DCXR, SCNN1D, CAT, NPIPB3, NR3C1, ZNF577, SLC25A27, ADH4, CDC14B, SLC6A1, RBP5, FAAH, EXTL2, CYP2C19, PEBP1, RAB26, KLHDC1, AVIL, CDH23, ABHD14B, SEMA6C, CYP4F12, SAXO4, FANCL, SIGIRR, THRSP, SORL1, DNAJC25, BCO2, F11, ASPDH, GAMT, CLDN15, TMX3, DCAKD, PEMT, OSGIN1, KCNN2, SRD5A1, NEIL1, GLYAT, LMNTD2, APBA1, CMBL, PXMP2, CLK1, NPIPB11, ACOX2, ZNF554, CCS, NMRK1, MORC3, CYP2D7, CALML6, LGI4, TM7SF2, CEP164, C1QTNF6, ACSM5, MTFR1L, RGN, MPND, ZNHIT1, EPB41L5, CNDP1, ALDH5A1, GCFC2, HSPB9, DCST2, MAPK8IP1, CHAD, TSPOAP1, ZNF18, FYB2, BCHE, ARMC6, ZCCHC8, FBXL4, PPP1R10, APOC1, IL17RC, ECHDC2, SEC14L2, RCOR3, HAGH, ABCC6, LHPP, FCGRT, WDR33, OVGP1, FUOM, CAPN3, GNMT, GEN1, CYP2A6, TUBE1, SLC38A3, TMEM220, ABHD15, NICN1, GSTA1, NIPAL1, C1orf35, SLC19A2, CNGA1, ARRDC1, QDPR, GSTK1, ATOH7, CDNF, IGFALS, ADH1B, ATOSA, MGMT, TMEM42, IL11RA, AMT, TAPT1, GRAMD1C, CBR4, ABHD1, CELF1, GPAM, SOX5, FHIP1B, ANKRD24, DHRS4L2, TRAPPC6A, CPEB3, PECR, FBXL12

Column: 12864_2017_3813_MOESM5_ESM.xlsx-Negatively_correlated_to_CHRNA4-Gene_Symbol
Caption: genes co-expressed with CHRNA4 in 119 normal human liver samples (GTEx V6). We found 70**5**  List of genes significantly correlated with CHRNA4 in human liver. (XLSX 123 kb)
Genes (320): AGA, RAB5A, TKT, TAGLN2, DCTN2, TXNDC5, SYNCRIP, TPM3, PVR, DLAT, LYN, EIF2S2, MYL12B, ORMDL2, RAN, OPN3, SLC38A1, AP3B1, GFUS, NUP93, DYNC1I2, HPS5, GAPDH, TUBA1B, LILRA5, PPA1, SPI1, YIPF1, ABCF2, CCT7, RPN1, IFNGR1, HEXB, SRP72, RECQL, PLIN3, SPAG4, LDHA, UFD1, SEL1L3, EIF2S1, SNRNP27, SERPINA1, FAIM, PGK1, ST6GALNAC4, NSF, RNASEH1, DDB1, CLTC, TSLIG3A, PSMD8, CHMP4B, LLPH, WIPI1, PIK3CB, PSMD2, MACROH2A1, WDR1, PNMA1, RALB, ATP2B4, AKR1B1, MORC4, PSMD1, RTF2, SEC61G, M6PR, WSB2, LAPTM4B, NUCLEOLIN, TMEM184C, ATP6V1E1, TAX1BP3, NPTN, DERL1, PLBD2, PLP2, APEX2, CNN3, NARS1, RPN2, ENOX2, EIF3J, CTSL, VARS1, ANXA5, CASP4, APPL1, DPY19L1, TUBA4A, FAT1, YWHAB, BMAL2, ATG7, BECN1, TIPRL, MRPS5, TGM2, FGG, PDSS1, UFC1, RTCB, GNB1, CSTF2, KLHL5, LAPTM5, MYO5B, LRP10, SRRD, TPI1, TUBB4B, TAX1BP1, MLX, VCP, SLC9D1, CD68, RHOA, CARD6, CALU, ADAM9, CLIC1, LIMK2, IFNGR2, MYL12A, CARM1, CDC42, ASAH1, SH3GLB1, DAD1, C11orf58, VSIG4, KDELR3, MRFAP1, C1GALT1C1, CGREF1, XRCC6, GNA12, PIGT, BACE2, CPD, CFL1, COPG1, GRN, SEC23B, MTPN, DPH3, SLC3A2, CCPG1, ATP6V0E1, NOMO3, CHI3L1, AZI2, FPR1, NEU1, CEACAM1, ITGAV, STOM, ENO1, HIGD1A, FUCA2, CAST, CCZ1, GPX3, NIPA2, MANSC1, UQCRFS1, LRPAP1, GTF3C6, CD151, RAB32, NANS, PREP, SMARCA5, CSNK2A3, RALBP1, SUMO2, COPB2, ERGIC2, SDAD1, SHC1, NOMO1, TMEM50A, SLC7A7, ARPC2, TARS1, CCDC47, TMX4, MICALL1, XPNPEP1, EPRS1, CAP1, SERPINB1, BLTP2, SIGLEC10, SZRD1, DNAJC1, WFDC2, FCGR2A, SPP1, ABI1, EMC7, TEAD4, IDH3A, ATP1A1, EIF2B2, LEO1, GOLM1, DYNLL1, OLA1, PPP6R1, SPINK1, OSMR, YBX1, PSMD7, SRXN1, COA7, TMEM165, DPP3, CD163, PPP1CB, FGA, GLRX3, AP2A1, BZW2, APP, SND1, YWHAQ, JPT1, PSME3, PSMC4, CCT2, CD63, EMC3, TLCD2, ANXA2, ALDOA, HCCS, PAIP2, PPP1R11, GNS, PKM, TES, BCAP31, CHUK, EIF3A, RBBP8, LBP, ATIC, TEAD2, RAB43, TOMM40L, PTGFRN, DPAGT1, CSDE1, PRPF18, PSMD14, SPRING1, CD59, GPI, CHCHD3, CXCL16, EXT2, TIGAR, MFSD1, COPA, ELOVL1, TXNDC12, RIOX2, RAB1A, ALOX5, PARVA, FGB, QSOX1, DNAJC8, DDX1, ASCC3, SLPI, SSR3, GPKOW, ALG1, VDAC2, KARS1, HMGB3, ITGB1, B3GNT3, MSN, IRAK1, RAB5C, RBM8A, CCT5, EFTUD2, ABCE1, MPZL1, TLN1, IKBIP, TMSB10, FCER1G, DDOST, LRRC59, HSPA4, TIMP1, ARPC1B, LCN2, HTRA1, CAPG, TSPAN13, IL1R2, MAP1LC3B2, CTNNA1, ATP6V1D, MRPL47, TMEM147, SKP1, XRN2, SMAP1, PSEN1, CTSA, SRPK1, NMT2
